Paper: PMC4957717
Gene lists read by software from the paper's tables and supplementary files (Rummagene). Names were converted to human gene symbols, whatever the organism studied; row order is not kept.

Column: sfw035.nxml--Genetic_test
Genes (10): C3, CFB, CFH, CFHR1, CFHR3, CFHR4, CFHR5, DGKE, PLG, THBD
